Paper: PMC5103509
Source: Rummagene, which extracts columns of genes from supplementary tables. Genes are given as human symbols even where the study used another organism, and not in the table's order.

Column: 12864_2016_3248_MOESM2_ESM.xlsx-工作表1-240_Ctr9_target_genes_RNAPII_binding_decreased_and_microarray_expression_decrease
Genes (235): ABAT, ABCA3, ADCY1, AFF3, AGBL2, AHCY, AIF1L, ANTXR1, ARMC6, ATP6V1C2, AXIN1, BCOR, BHLHE40, BMP8B, BNIP1, BOLA1, C14orf132, C2orf15, C6orf141, CA12, CACNA1H, CASP7, CBFA2T3, CBS, CCDC138, CCDC85C, CCDC88C, CDC42EP1, CDCA7L, CDON, CDT1, CDYL2, CERS4, CHDH, CHMP2A, CHRNA5, CHST10, CLPB, CNPY3, CRAT, CRYL1, CTSH, CUX1, CYP4F11, CYP4V2, DAP, DAPK2, DEGS2, DEPTOR, DNAJA3, DNAJC14, DNAJC4, DTD1, DUSP5, ECE1, ECI1, EEF1A2, EGR1, EGR3, ELOVL5, ENTPD2, ENTREP1, ESD, EXPH5, FAH, FAM117B, FAM86B1, FARP1, FKBP10, FMNL2, FZD4, GAB2, GAD1, GALNT12, GINS2, GNB5, GOLIM4, GPHN, GREB1, GSTZ1, GTF2IRD1, HERC6, HIVEP3, HMCES, HMMR, HOMER2, ICAM1, ICOSLG, IFITM10, IGFBP4, IL17RB, IL17RC, IL4R, IPO4, ISOC2, JAK2, JARID2, KCNK5, KCNK6, KDM2B, KIAA0319L, KLC2, LAD1, LAMC1, LDLR, LETMD1, LTBP3, LYSMD2, MAGI1, MANEAL, MAP3K11, MAP3K3, MAST3, MBOAT1, MCM7, MDK, MERTK, MEX3D, MIER2, MLST8, MPPED2, MSI2, MSX2, MT1F, MYADM, MYB, MYO10, NAB2, NCS1, NFATC2, NFIA, NFIC, NNT, NPRL3, NR2F2, NUP188, NUP210, ODC1, OGFR, OSMR, PACSIN3, PARP16, PARP4, PC, PCBD1, PGAM5, PGP, PGR, PHLDA1, PIP4K2B, PISD, PLAUR, PLCG1, PLEKHH2, PLOD3, PLXNA3, PMAIP1, PODXL2, POLE, POMT2, PPM1E, PPM1K, PPP2R2C, PRDX2, PSME3IP1, PTCD2, PTGES, PXK, PYCARD, PYCR1, R3HDM4, RAI2, RARA, RASGRP1, RCN1, RET, RHOBTB1, RHOF, RHPN2, RIN3, RTKN, RUNX2, SAMD15, SEH1L, SEZ6L2, SGK3, SIAH2, SLC10A3, SLC12A5, SLC24A3, SLC25A10, SLC27A4, SLC43A2, SLC6A6, SMAGP, SMYD5, SOAT1, SPATA2L, SPTBN2, ST8SIA4, STAT6, STMN3, SVIL, SYNDIG1, SYNE4, TAF4B, TAF6L, TFAP4, TFF1, TGFB1, THBS1, THNSL1, THYN1, TIAM1, TJP3, TMED8, TMT1A, TNS3, TRAP1, TRIM2, UAP1, UAP1L1, UBE2E3, UBE2M, USP11, USP31, USP35, WDR54, WWC1, YRDC, ZMYM3, ZNF584, ZP3, ZRANB3, ZSWIM6

Column: 12864_2016_3248_MOESM2_ESM.xlsx-工作表1-279_E2_activated_genes_RNAPII_ChIP-seq_and_microarray
Genes (271): ABAT, ADAMTSL5, ADCY9, AEN, AHSA1, AIMP2, ALKBH2, AMD1, AMFR, ANAPC7, ARHGEF26, ARMC6, ARRDC4, ATAD3A, ATR, AXIN1, BOP1, BRIX1, BYSL, C11orf24, C6orf132, CA12, CAP2, CASP7, CBFA2T3, CCDC88C, CDC42EP1, CDT1, CEMIP2, CTPS1, CTSD, CUEDC1, CYCS, DBF4, DDX10, DDX21, DDX56, DGKZ, DHX34, DNAJA3, DPM2, DSCAM, DSCC1, DUSP5, E2F3, E2F4, E2F6, EEF1E1, EEIG1, EGR3, EIF1AX, EIF2S1, EIF3B, EIF3J, EIF5B, ELOVL5, ENTR1, EPS15L1, ERN1, ERRFI1, FARP1, FARSB, FASTKD4, FKBP4, FKBP5, FLNB, FMN1, FOXC1, GAB2, GAD1, GART, GINS2, GNL2, GNL3L, GPCPD1, GREB1, GRPEL1, H2AX, HEATR1, HERC6, HIVEP3, HSPB8, IARS1, IFITM10, IFRD1, IGF1R, IGFBP4, IL6ST, INPP5F, IPO4, IRS2, ISOC1, ISYNA1, ITPK1, ITPR1, JAK2, JARID2, KCNK5, KCNK6, KLF10, LONRF2, LRRFIP2, LYAR, LYPD6, MAK16, MAP3K1, MAP7D3, MARS2, MAX, MDN1, MED13L, METTL8, MFSD12, MPPED2, MREG, MRPL12, MRTO4, MSI2, MSTO1, MSX2, MTHFD2, MTRR, MYB, MYBL1, MYC, MYOF, NABP1, NAF1, NAT9, NBPF1, NBPF6, NDUFAF4, NHERF1, NIFK, NIP7, NLE1, NME1, NOCT, NOL10, NOL11, NOL8, NOM1, NOP14, NOP16, NOS1AP, NRARP, NT5DC3, NXNL2, ODC1, OLFM1, OPHN1, PAICS, PDCD11, PDSS1, PELP1, PFKFB3, PGR, PIGW, PINX1, PITPNM2, PKIB, PMAIP1, PMM2, PNPT1, POLA2, POLD2, POLR1A, POLR1C, POLR1G, POLR2D, POLR3E, POMT2, PPAT, PTCD2, PTGES, PTRH2, PWP1, PXK, QSOX2, RAB30, RARA, RASGRP1, RBBP8, RCL1, RET, RHOBTB1, RIMS4, RIOK1, RIOX1, RNF223, RPIA, RPP40, RPUSD1, RRP1B, RRP9, SAMD15, SCARB1, SCFD2, SDAD1, SELENOI, SFXN2, SGK1, SGK3, SH3BP5, SIAH2, SIGMAR1, SLC1A5, SLC22A5, SLC25A24, SLC25A25, SLC25A32, SLC25A33, SLC29A1, SLC2A1, SLC2A8, SLC38A12, SLC3A2, SLC7A5, SNAI1, SRPRB, ST8SIA6, STC2, SVIL, SYNDIG1, TASOR2, TFAP2C, TFF1, TFRC, THBS1, THOC5, THSD4, TIAM1, TIMM8A, TIPARP, TMA16, TMED8, TMEM120B, TMEM164, TMEM229B, TOMM40, TOR3A, TPD52L1, TPM1, TRAP1, TRIM35, TRIP13, TRMT6, TSEN2, TTC27, UBE2G2, URB1, URB2, USP31, USP35, USP36, UTP14A, WDHD1, WDR3, WDR4, WDR43, WDR75, WDR77, WHRN, WWC1, XPO5, YRDC, ZNF267, ZNF280C, ZNF703, ZPR1, ZSWIM6

Column: 12864_2016_3248_MOESM2_ESM.xlsx-工作表1-88_primary_ER_target_genes
Genes (85): ABAT, ADAMTSL5, ADCY9, AHSA1, ARMC6, CA12, CAP2, CASP7, CBFA2T3, CCDC88C, CDT1, CEMIP2, CTSD, DGKZ, DHX34, DPM2, E2F6, EEIG1, EGR3, ERN1, FASTKD4, FMN1, GREB1, HERC6, HSPB8, IFITM10, IL6ST, INPP5F, IPO4, ISYNA1, JARID2, KCNK5, KCNK6, KLF10, LRRFIP2, MAX, MFSD12, MYB, NBPF1, NHERF1, NIP7, NT5DC3, NXNL2, ODC1, OPHN1, PFKFB3, PGR, PKIB, PMM2, POLR1C, PTGES, RARA, RASGRP1, RCL1, RET, RNF223, SAMD15, SFXN2, SGK3, SH3BP5, SLC1A5, SLC25A24, SLC25A25, SLC2A1, SLC38A12, SNAI1, STC2, TASOR2, TFAP2C, TFF1, THBS1, THSD4, TIPARP, TMA16, TMED8, TMEM229B, TPM1, TRIP13, TSEN2, USP35, WDR77, WHRN, ZNF703, ZPR1, ZSWIM6

Column: 12864_2016_3248_MOESM2_ESM.xlsx-工作表1-Overlap_between_240_Ctr9_target_genes_and_279_E2_activated_genes
Genes (57): ABAT, ARMC6, AXIN1, CA12, CASP7, CBFA2T3, CCDC88C, CDC42EP1, CDT1, DNAJA3, DUSP5, EGR3, ELOVL5, FARP1, GAB2, GAD1, GINS2, GREB1, HERC6, HIVEP3, IFITM10, IGFBP4, IPO4, JAK2, JARID2, KCNK5, KCNK6, MPPED2, MSI2, MSX2, MYB, ODC1, PGR, PMAIP1, POMT2, PTCD2, PTGES, PXK, RARA, RASGRP1, RET, RHOBTB1, SAMD15, SGK3, SIAH2, SVIL, SYNDIG1, TFF1, THBS1, TIAM1, TMED8, TRAP1, USP31, USP35, WWC1, YRDC, ZSWIM6
